Source: Rummagene, which extracts columns of genes from supplementary tables. Genes are given as human symbols even where the study used another organism, and not in the table's order.

Genes (7): CENPN, CENPW, CENPX, CENPA, CENPO, CENPT, CENPQ
Column: 41598_2018_19169_MOESM2_ESM.xls-S2-Unnamed_4
Caption: Based on the Illumina and SMRT sequencing data (Supplementary Table **S1**)  Supplementary Tables

Paper: PMC5773674
